Paper: PMC3583516
Gene lists read by software from the paper's tables and supplementary files (Rummagene). Names were converted to human gene symbols, whatever the organism studied; row order is not kept.

Column: or-28-06-1953.nxml--Gene_symbol
Caption: upregulated genes among HSPs compared to the control were HSP105, HSP70, HSP27 and HSP22 (**Table I**)  HSP genes >2-fold upregulated by hyperthermia compared with the control sampleHSPH1HSPA1AHSPA1BHSPA6HSPB1HSPB8
Genes (6): HSPH1, HSPB1, HSPA1A, HSPB8, HSPA1B, HSPA6
